Paper: PMC12767776
Gene lists read by software from the paper's tables and supplementary files (Rummagene). Names were converted to human gene symbols, whatever the organism studied; row order is not kept.

Column: FEB4-16-161.nxml-Table_2-Gene
Genes (8): ACTB DAZL EOMES KIT NANOG PAX6 POU5F1 VIM
